Source: Rummagene, which extracts columns of genes from supplementary tables. Genes are given as human symbols even where the study used another organism, and not in the table's order.

Genes (8): ESR1, FASN, GAPDH, IRS2, LEP, LPL, MEST, SREBF1
Column: 13148_2018_478_MOESM1_ESM.docx-0-Gen
Caption: All used primer pairs are listed in Additional file **1**  Table S1. Primer for gene expression analysis. Table S2. Mediator model for the association of prenatal BPA exposure with cord blood MEST DNA methylation and expression (according to Fig. 1c). Table S3. Mediator model for the association of prenatal BPA exposure with cord blood MEST DNA methylation and children’s BMI z scores at year 1 (according to Fig. 3a). Table S4. Mediator model for the association of cord blood MEST DNA methylation and children’s BMI z scores at years 1 and 6 (according to Fig. 3b). (DOCX 45 kb)

Paper: PMC5910578
